Paper: PMC10613442
Gene lists read by software from the paper's tables and supplementary files (Rummagene). Names were converted to human gene symbols, whatever the organism studied; row order is not kept.

Column: peerj-11-16306-s001.docx-1-
Caption: 3000 (Thermo Fisher Scientific, Waltham, MA, USA) was transfected. Oligonucleotide sequences are listed in **Table S1**  Supplementary Figures and Tables  Click here for additional data file
Genes (71): TPX2, MMP12, SCGB1A1, ATP13A4, CXCL10, SFTPC, GFRA3, AURKB, CYP2B6, PPP1R1B, KIF2C, CDC20, ANLN, ZNF385B, AQP5, NAPSA, HPGD, CRYM, WFDC12, GGTLC1, SCGB3A2, SFTPD, SLC44A4, AGER, SFTPB, PGC, SCGB3A1, TRIP13, CDKN3, SFTPA1, TOP2A, CEP55, WIF1, MSLN, CCNA2, CENPW, FOLR1, CES1, FOXM1, PIGR, SFTPA2, AQP3, KIF4A, MYBPHL, C16orf89, AQP4, SLC22A3, SPINK1, SLC26A9, BIRC5, CDCA5, CEACAM6, CYP4B1, SUSD2, TK1, UBE2C, AGR3, MYBL2, MELK, CLIC6, SFTA2, MUC5B, BPIFA1, CXCL14, SACK1A, CIT, RRM2, DLGAP5, MS4A15, SLC22A31, SLC2A1

Column: peerj-11-16306-s001.docx-2-
Caption: 3000 (Thermo Fisher Scientific, Waltham, MA, USA) was transfected. Oligonucleotide sequences are listed in **Table S1**  Supplementary Figures and Tables  Click here for additional data file
Genes (140): KLK6, CLDN18, IL31RA, FGB, MISP, HLF, LY6D, GSDMC, WIF1, PTGES, RASGRF1, GFRA3, SLC16A3, SULT2B1, ZNF385B, TRIM29, KIF1A, LAMB3, KRT7, FGFBP1, DUSP4, ARHGEF4, AKR1B15, FAM184A, FREM2, TNS4, BEX2, SCGB3A1, AHNAK2, PAEP, SPDEF, CLDN2, RHOV, TMPRSS11E, SERPINB3, INSL4, GJB3, ROBO2, GPR87, TFF1, CDA, INHA, AQP5, SLC16A14, FGA, MUC5AC, HHIP, CA12, PGC, CYP24A1, PIGR, SERPINB5, DKK1, SOSTDC1, C11orf86, B3GNT3, MYEOV, C7, LAMC2, LRRC36, S100P, FGL1, MUC16, FHL2, LY6K, SUSD2, ATP13A4, GPC3, NELL1, KRT16, MMP1, MUC4, SLC6A14, KRT81, SFTPC, PITX1, VEGFD, FRAS1, CD207, PTPRH, KYNU, HAL, COXFA4L3, ALDH1A1, KRT6B, C19orf33, GJB2, ITPKA, COL11A1, CPS1, CA10, AKR1C2, GREM1, KRT17, HHIPL2, KRT6A, NCCRP1, BPIFA1, ABCA8, IRX2, SLC2A1, DMBT1, AQP4, KRT80, FOSL1, LCN2, MACROD2, EREG, SACK1A, SNCG, PTK6, IGFBP2, MSLN, LYPD3, CHRDL1, FGG, SLCO1B3, S100A9, AGER, ADH1B, MEGF11, F11, PSCA, MUC5B, ANGPTL4, LRRC31, EEF1A2, CACNA2D2, RAET1E, SERPINB4, NR0B2, HABP2, CYP4B1, IL20RB, SDCBP2, ADGRF4, C16orf89, CT83, CARD14, RSPO3

Column: peerj-11-16306-s001.docx-3-
Caption: 3000 (Thermo Fisher Scientific, Waltham, MA, USA) was transfected. Oligonucleotide sequences are listed in **Table S1**  Supplementary Figures and Tables  Click here for additional data file
Genes (105): BEX5, S100A9, TNIK, KISS1R, FMO2, RNASE1, CHRDL1, TMED6, PITX1, CYP4B1, CACHD1, RRM2, STEAP1, HMGB3, CLIC5, ZMAT1, UBE2T, ANKRD29, PBK, KIF14, CBX7, FA2H, CLIC3, ANLN, DKK1, SCIN, MB, GJB2, SLC39A4, SUSD2, CEP55, MCM10, TPX2, IL6R, HHIPL2, AURKB, ATP13A4, KRT7, SACK1A, SLC16A14, FOSL1, FREM2, CDKN3, FCN3, HSD17B6, TK1, CDC6, MAD2L1, KCNMB4, FHL2, CYP24A1, SMKR1, TRIP13, CHEK1, CDC20, S100P, CENPA, HJURP, KRT80, FSCN1, MMP1, NAMPT, KIF4A, AQP4, NEK2, CAPN3, LRRK2, CENPU, IL33, UCK2, UHRF1, CTHRC1, ZNF385B, PLA2G1B, P3H2, MMP28, NUF2, HLF, GINS1, MUC16, ADH1B, SLC16A3, TMT1A, FGFR2, CCNA2, DUSP4, TNFAIP6, KIF18B, SLC7A5, DSP, ACADL, UBE2C, RHOV, CEBPA, F3, MELK, APOH, BUB1B, ZWINT, FOXM1, CDCA5, KRT19, CDK5R1, CPE, KRT8

Column: peerj-11-16306-s003.xlsx-Figure_4-Figure_4E
Caption: Raw data  Click here for additional data file
Genes (5): PRB3, CDC6, CDC20, CEBPA, CDKN3
